Paper: PMC11368688 (part 30 of 34)
Source: Rummagene, which extracts columns of genes from supplementary tables. Genes are given as human symbols even where the study used another organism, and not in the table's order.

Column: mmc3.xlsx-RPE_subcellular_localisation-Unnamed_1352
Genes (5): ALDOC HLA-A PALS1 PLIN2 SNRPC

Column: mmc3.xlsx-RPE_subcellular_localisation-Unnamed_1353
Genes (5): AARS1 AARS2 GLUD1 MANBA RPS8

Column: mmc3.xlsx-RPE_subcellular_localisation-Unnamed_1354
Genes (5): HSD17B12 SMU1 SSR1 VAC14 WFS1

Column: mmc3.xlsx-RPE_subcellular_localisation-Unnamed_1355
Genes (6): CTSC FKBP4 PAFAH1B1 PDGFRB RAP2A SSRP1

Column: mmc3.xlsx-RPE_subcellular_localisation-Unnamed_1356
Genes (6): AKAP8L FUCA2 HACD3 MBOAT7 MTA2 PRPF19

Column: mmc3.xlsx-RPE_subcellular_localisation-Unnamed_1357
Genes (6): CD151 EI24 FAF2 PDHX RALA THOC2

Column: mmc3.xlsx-RPE_subcellular_localisation-Unnamed_1358
Genes (6): C3 ITGA3 PDCD4 PTK2B RBM25 YBX3

Column: mmc3.xlsx-RPE_subcellular_localisation-Unnamed_1359
Genes (6): DLAT MBP QPCTL SART3 SYMPK TMED2

Column: mmc3.xlsx-RPE_subcellular_localisation-Unnamed_1360
Genes (6): ANK3 CAMK2A ELOB LTA4H PPP5C SNRPB2

Column: mmc3.xlsx-RPE_subcellular_localisation-Unnamed_1361
Genes (6): B4GALT7 COTL1 NCLN NDUFC2 NUP107 PRPS2

Column: mmc3.xlsx-RPE_subcellular_localisation-Unnamed_1362
Genes (6): ACAD8 DCN GSTP1 KRR1 MLYCD RALY

Column: mmc3.xlsx-RPE_subcellular_localisation-Unnamed_1363
Genes (5): GAPDH RAB2A SLC25A4 UROD VAMP3

Column: mmc3.xlsx-RPE_subcellular_localisation-Unnamed_1364
Genes (6): HSPB8 LCMT1 PRDX1 RCN1 UBA2 USP5

Column: mmc3.xlsx-RPE_subcellular_localisation-Unnamed_1365
Genes (6): ALKBH5 ARL2 CMAS MAP2K2 PPM1B RFC2

Column: mmc3.xlsx-RPE_subcellular_localisation-Unnamed_1366
Genes (6): CSE1L NIPBL PKP2 RAB35 RABGGTA RRAS

Column: mmc3.xlsx-RPE_subcellular_localisation-Unnamed_1367
Genes (6): ABCC1 GJA1 MAPK3 SBDS SLC2A3 SRSF9

Column: mmc3.xlsx-RPE_subcellular_localisation-Unnamed_1368
Genes (6): ABCA7 CDC50A IDUA KRT14 PAICS PLOD2

Column: mmc3.xlsx-RPE_subcellular_localisation-Unnamed_1369
Genes (6): CNN2 HNRNPU IFITM3 MTREX NDUFB4 PIN1

Column: mmc3.xlsx-RPE_subcellular_localisation-Unnamed_1370
Genes (6): CAPZA1 HARS2 RANBP2 SEH1L SYNGR3 TMEM38A

Column: mmc3.xlsx-RPE_subcellular_localisation-Unnamed_1371
Genes (6): DDX3X HSPB1 LNPEP PLOD1 SYP TRAPPC8

Column: mmc3.xlsx-RPE_subcellular_localisation-Unnamed_1372
Genes (6): FKBP1A LPCAT1 NUP155 OXCT1 PMPCB TYR

Column: mmc3.xlsx-RPE_subcellular_localisation-Unnamed_1373
Genes (6): HACL2 ITGB4 KDM1A PIAS1 RBP1 THY1

Column: mmc3.xlsx-RPE_subcellular_localisation-Unnamed_1374
Genes (6): DCPS JAM2 MAPRE3 SNAP23 UCHL1 UQCRC1

Column: mmc3.xlsx-RPE_subcellular_localisation-Unnamed_1375
Genes (6): CXADR DAD1 GLG1 NDUFS3 SF3B6 SNU13

Column: mmc3.xlsx-RPE_subcellular_localisation-Unnamed_1376
Genes (6): APP CAPG DLD REEP6 SUN1 ZC3H14

Column: mmc3.xlsx-RPE_subcellular_localisation-Unnamed_1377
Genes (6): GPC1 LMAN1 MAN2B2 MOGS NCOR2 UNC13D

Column: mmc3.xlsx-RPE_subcellular_localisation-Unnamed_1378
Genes (6): LONP2 NDUFS7 PSMD5 RPS16 TFIP11 TUBB4A

Column: mmc3.xlsx-RPE_subcellular_localisation-Unnamed_1379
Genes (6): AKR1B1 KIF2A NANS PPP1R7 SNX4 YWHAE

Column: mmc3.xlsx-RPE_subcellular_localisation-Unnamed_1380
Genes (6): CUL3 ELAVL1 KRT5 NUP205 SPR VCL

Column: mmc3.xlsx-RPE_subcellular_localisation-Unnamed_1381
Genes (6): CSTA KRT1 LTBP1 TMED1 VBP1 WDR77

Column: mmc3.xlsx-RPE_subcellular_localisation-Unnamed_1382
Genes (6): AGA GNAQ MFN2 MYO7A NDUFB7 XPO7

Column: mmc3.xlsx-RPE_subcellular_localisation-Unnamed_1383
Genes (6): ADK BST2 PRPF40A PSMD3 TECR TTR

Column: mmc3.xlsx-RPE_subcellular_localisation-Unnamed_1384
Genes (6): ATP6V0A1 CCT8 COLGALT1 SNAP29 SSB STBD1

Column: mmc3.xlsx-RPE_subcellular_localisation-Unnamed_1385
Genes (6): ACTN4 CAD MIF NDUFB3 RPL31 SCAF4

Column: mmc3.xlsx-RPE_subcellular_localisation-Unnamed_1386
Genes (6): IRF2BPL ITGA6 NDUFA10 PDPR RAB10 SF3A1

Column: mmc3.xlsx-RPE_subcellular_localisation-Unnamed_1387
Genes (6): ADD1 APPL1 LAMA5 PCYOX1 SNRPD3 TMEM214

Column: mmc3.xlsx-RPE_subcellular_localisation-Unnamed_1388
Genes (6): CREB1 KPNB1 MAPK1 PFN2 TMEM175 UBE2M

Column: mmc3.xlsx-RPE_subcellular_localisation-Unnamed_1389
Genes (5): AMFR LAMB2 SLC25A1 TARDBP TRIM28

Column: mmc3.xlsx-RPE_subcellular_localisation-Unnamed_1390
Genes (6): AP1M1 CTBP1 GRWD1 PDXP SCARB2 TFG

Column: mmc3.xlsx-RPE_subcellular_localisation-Unnamed_1391
Genes (5): ANXA3 CAT PIP RBM39 RTCB

Column: mmc3.xlsx-RPE_subcellular_localisation-Unnamed_1392
Genes (5): ABCB7 GSTM2 MYH9 PDXK SDHA

Column: mmc3.xlsx-RPE_subcellular_localisation-Unnamed_1393
Genes (6): CLTA CSTB EFTUD2 GRPEL1 PDLIM4 PHF5A

Column: mmc3.xlsx-RPE_subcellular_localisation-Unnamed_1394
Genes (6): ACADS FUS MGLL STRAP SUPT16H VMA12

Column: mmc3.xlsx-RPE_subcellular_localisation-Unnamed_1395
Genes (6): ABCB6 AP2M1 FKBP3 NDUFS1 SNRPA1 SSPN

Column: mmc3.xlsx-RPE_subcellular_localisation-Unnamed_1396
Genes (6): BAX DCAF1 LGALS3 PYGL SEC61A1 VDAC1

Column: mmc3.xlsx-RPE_subcellular_localisation-Unnamed_1397
Genes (6): ATP6V1D NUP210 PRKAR2A RAVER1 SMARCA4 SNRPA

Column: mmc3.xlsx-RPE_subcellular_localisation-Unnamed_1398
Genes (6): IK MCCC1 MTHFD1 RAB38 RPA1 WDR24

Column: mmc3.xlsx-RPE_subcellular_localisation-Unnamed_1399
Genes (6): APEX1 C4A CPT1A PTGIS SERPINF1 ZFPL1

Column: mmc3.xlsx-RPE_subcellular_localisation-Unnamed_1400
Genes (6): NCSTN PABPN1 PEPD RIDA TCIRG1 TOP2B

Column: mmc3.xlsx-RPE_subcellular_localisation-Unnamed_1401
Genes (6): CAPN2 COG6 PYGB SNRPC SRI VPS4A

Column: mmc3.xlsx-RPE_subcellular_localisation-Unnamed_1402
Genes (6): AARS2 ACTL6A CSTF1 EIF4H NASP NUP35

Column: mmc3.xlsx-RPE_subcellular_localisation-Unnamed_1403
Genes (6): CTSZ GSPT1 IWS1 PI4KA PIK3C2A SSR1

Column: mmc3.xlsx-RPE_subcellular_localisation-Unnamed_1404
Genes (6): EXOSC6 IDH3G KRAS POGLUT1 RAP2A TIMP3

Column: mmc3.xlsx-RPE_subcellular_localisation-Unnamed_1405
Genes (6): GSTM3 MBOAT7 NDUFA9 SGCE STS STT3B

Column: mmc3.xlsx-RPE_subcellular_localisation-Unnamed_1406
Genes (6): CPSF6 HLA-B PGRMC1 PHC2 SLMAP THOC2

Column: mmc3.xlsx-RPE_subcellular_localisation-Unnamed_1407
Genes (6): APEH BEST1 C3 DSC1 MYG1 STAG2

Column: mmc3.xlsx-RPE_subcellular_localisation-Unnamed_1408
Genes (6): ABCD1 HMGA1 MAD2L1 MSI1 RHOF VASP

Column: mmc3.xlsx-RPE_subcellular_localisation-Unnamed_1409
Genes (6): ABCE1 L2HGDH LAMA2 NAT10 NUTF2 SYMPK

Column: mmc3.xlsx-RPE_subcellular_localisation-Unnamed_1410
Genes (6): HNRNPF NDUFS4 PLA2G15 RDH5 SLC27A2 SNRPB2

Column: mmc3.xlsx-RPE_subcellular_localisation-Unnamed_1411
Genes (6): HSDL1 LAMC1 RALY RANBP1 SRP14 TCERG1

Column: mmc3.xlsx-RPE_subcellular_localisation-Unnamed_1412
Genes (6): CDIPT CYP27A1 MAVS NPM1 RLBP1 UROD

Column: mmc3.xlsx-RPE_subcellular_localisation-Unnamed_1413
Genes (6): ACTA2 CAB39 CTSH MFGE8 TRA2A UBA2

Column: mmc3.xlsx-RPE_subcellular_localisation-Unnamed_1414
Genes (6): COX5B FABP5 IQGAP1 KRT9 PAF1 RPL6

Column: mmc3.xlsx-RPE_subcellular_localisation-Unnamed_1415
Genes (6): ARL2 COL1A2 HNRNPL ILF3 MRPS9 UQCRC2

Column: mmc3.xlsx-RPE_subcellular_localisation-Unnamed_1416
Genes (6): ALDH1L2 GPI NDUFB10 RAD21 SBDS SF3A2

Column: mmc3.xlsx-RPE_subcellular_localisation-Unnamed_1417
Genes (6): ABCB8 GALNT1 IDUA IGF2BP3 SGTA TBL1XR1

Column: mmc3.xlsx-RPE_subcellular_localisation-Unnamed_1418
Genes (6): FASTKD4 NPC1 PIN1 TBCB TMED7 TMEM65

Column: mmc3.xlsx-RPE_subcellular_localisation-Unnamed_1419
Genes (6): ARHGDIA EPN1 PLIN3 SEC61A2 SRSF1 SYNGR3

Column: mmc3.xlsx-RPE_subcellular_localisation-Unnamed_1420
Genes (6): CPSF2 EIF4A3 GPX1 NAMPT TUBA4A UGGT1

Column: mmc3.xlsx-RPE_subcellular_localisation-Unnamed_1421
Genes (6): DAB2IP HSPB1 JAM3 PFKL WASL WDR26

Column: mmc3.xlsx-RPE_subcellular_localisation-Unnamed_1422
Genes (6): BCKDHA FAM8A1 IKBIP PLOD3 PMPCB RFC5

Column: mmc3.xlsx-RPE_subcellular_localisation-Unnamed_1423
Genes (6): DCTN2 NDUFB8 PIAS1 SULF1 TIMM44 YKT6

Column: mmc3.xlsx-RPE_subcellular_localisation-Unnamed_1424
Genes (6): CKB PLXNB2 PSMB6 SDCBP SNAP23 SUPT4H1

Column: mmc3.xlsx-RPE_subcellular_localisation-Unnamed_1425
Genes (6): CCT2 DAD1 ERLIN1 PRDM16 SQOR TAX1BP3

Column: mmc3.xlsx-RPE_subcellular_localisation-Unnamed_1426
Genes (6): IDH3A MBD3 PFN1 SH3BGRL3 THBS1 ZC3H14

Column: mmc3.xlsx-RPE_subcellular_localisation-Unnamed_1427
Genes (6): CCDC47 LMAN1 NDUFAF1 PPIB S100A11 SERPINA1

Column: mmc3.xlsx-RPE_subcellular_localisation-Unnamed_1428
Genes (6): ACP1 ADAM10 DDX5 EIF2B1 NUDT21 RPS16

Column: mmc3.xlsx-RPE_subcellular_localisation-Unnamed_1429
Genes (6): C1orf35 DUSP3 RTCA SLC2A1 SNX4 UBXN6

Column: mmc3.xlsx-RPE_subcellular_localisation-Unnamed_1430
Genes (6): ALDOC KRT5 NDUFA7 PREB RHOB TRA2B

Column: mmc3.xlsx-RPE_subcellular_localisation-Unnamed_1431
Genes (6): ATP6V1C2 ECI1 KRT1 LRPPRC MANBA NDUFA5

Column: mmc3.xlsx-RPE_subcellular_localisation-Unnamed_1432
Genes (6): ARL3 CNN1 PPP2R5D SRRM2 VPS54 WFS1

Column: mmc3.xlsx-RPE_subcellular_localisation-Unnamed_1433
Genes (6): CD82 DDB1 PPIG RPL37A UBXN4 XPO7

Column: mmc3.xlsx-RPE_subcellular_localisation-Unnamed_1434
Genes (6): BST2 CTSC HNRNPUL2 LNPK SRPRB WBP11

Column: mmc3.xlsx-RPE_subcellular_localisation-Unnamed_1435
Genes (6): COLGALT1 LYZ NSFL1C POLR2G PRPF19 RAB5A

Column: mmc3.xlsx-RPE_subcellular_localisation-Unnamed_1436
Genes (6): ACTN4 ATP6V1A LIPG NDUFA6 PDHX TRAPPC1

Column: mmc3.xlsx-RPE_subcellular_localisation-Unnamed_1437
Genes (6): ALDH1L1 HSPA4 LMNB1 NDUFA10 SUCLG2 YBX3

Column: mmc3.xlsx-RPE_subcellular_localisation-Unnamed_1438
Genes (6): CISD2 NUP133 SART3 TFAM TMED10 UBE2M

Column: mmc3.xlsx-RPE_subcellular_localisation-Unnamed_1439
Genes (6): CCNA2 LTA4H PDK2 PDS5A PSMA6 TRIM28

Column: mmc3.xlsx-RPE_subcellular_localisation-Unnamed_1440
Genes (6): ALYREF GRWD1 MAN2A1 MGP NDUFS6 TMEM43

Column: mmc3.xlsx-RPE_subcellular_localisation-Unnamed_1441
Genes (6): DDX41 HINT1 IQGAP2 NUP107 RBM39 VPS13C

Column: mmc3.xlsx-RPE_subcellular_localisation-Unnamed_1442
Genes (6): ABCB7 FASN IPO5 KRR1 MACROH2A1 PCYOX1L

Column: mmc3.xlsx-RPE_subcellular_localisation-Unnamed_1443
Genes (6): GAPDH GGCT MTX3 PDLIM4 SRP9 THOC1

Column: mmc3.xlsx-RPE_subcellular_localisation-Unnamed_1444
Genes (6): EGFR FUS PLRG1 STX8 USP14 USP5

Column: mmc3.xlsx-RPE_subcellular_localisation-Unnamed_1445
Genes (6): CCT6A CMAS PRKCB SLC7A5 SNRPA1 SRP19

Column: mmc3.xlsx-RPE_subcellular_localisation-Unnamed_1446
Genes (6): ATP6V1B2 CEBPB LGALS3 PALS1 RAB35 SPCS3

Column: mmc3.xlsx-RPE_subcellular_localisation-Unnamed_1447
Genes (6): ERLIN2 NUP210 PCBP1 RPL30 SRSF9 VAC14

Column: mmc3.xlsx-RPE_subcellular_localisation-Unnamed_1448
Genes (6): CDC50A NDUFB9 PDGFRB RPA1 SF3B3 UBE2V2

Column: mmc3.xlsx-RPE_subcellular_localisation-Unnamed_1449
Genes (6): HACD3 MTREX PLIN2 RIDA TBCA UBR5

Column: mmc3.xlsx-RPE_subcellular_localisation-Unnamed_1450
Genes (6): FAF2 GLUD1 HARS2 HDAC2 UQCRFS1 VPS4A

Column: mmc3.xlsx-RPE_subcellular_localisation-Unnamed_1451
Genes (6): LIN7C LNPEP NASP RAB33B RBM25 UQCRB

Column: mmc3.xlsx-RPE_subcellular_localisation-Unnamed_1452
Genes (6): ATOX1 HSD17B12 NUP155 PI4KA PPIH TRAM1

Column: mmc3.xlsx-RPE_subcellular_localisation-Unnamed_1453
Genes (6): AASDHPPT ASPSCR1 HEPH KRAS RBP1 TMED2

Column: mmc3.xlsx-RPE_subcellular_localisation-Unnamed_1454
Genes (6): API5 EI24 ELOB GSTM3 MAPRE3 NUDT16L1

Column: mmc3.xlsx-RPE_subcellular_localisation-Unnamed_1455
Genes (6): CAPN1 COTL1 MYL9 PHC2 RAMAC SF3B6

Column: mmc3.xlsx-RPE_subcellular_localisation-Unnamed_1456
Genes (6): DSC1 MLYCD PDCD4 PDHB REEP6 SPTBN2

Column: mmc3.xlsx-RPE_subcellular_localisation-Unnamed_1457
Genes (6): CCT5 CFL1 MOGS MSI1 RAB2A RPTOR

Column: mmc3.xlsx-RPE_subcellular_localisation-Unnamed_1458
Genes (6): CKAP5 DLAT NAT10 NDUFS7 PRDX1 U2AF2

Column: mmc3.xlsx-RPE_subcellular_localisation-Unnamed_1459
Genes (6): ANK3 CRYAB MAP2K2 PPP1R7 PRPH RPL13

Column: mmc3.xlsx-RPE_subcellular_localisation-Unnamed_1460
Genes (6): CSE1L DSC2 EIF4G2 GLUL RDH5 SPR

Column: mmc3.xlsx-RPE_subcellular_localisation-Unnamed_1461
Genes (6): DYNC1LI2 EEF2 MAPK3 NDUFC2 RNH1 WDR77

Column: mmc3.xlsx-RPE_subcellular_localisation-Unnamed_1462
Genes (6): ABCA7 ACAD8 LAMC1 MFN2 MMP14 PAFAH1B2

Column: mmc3.xlsx-RPE_subcellular_localisation-Unnamed_1463
Genes (6): CNN2 CYP27A1 EPS8L2 GPD2 TTR VPS26B

Column: mmc3.xlsx-RPE_subcellular_localisation-Unnamed_1464
Genes (5): CAB39 CELF1 QDPR STBD1 SYP

Column: mmc3.xlsx-RPE_subcellular_localisation-Unnamed_1465
Genes (6): ACO1 COX5B DDX18 NDUFB3 NXF1 SLC25A4

Column: mmc3.xlsx-RPE_subcellular_localisation-Unnamed_1466
Genes (6): ENO2 HCFC1 IRF2BPL MRPS9 TJP1 TYR

Column: mmc3.xlsx-RPE_subcellular_localisation-Unnamed_1467
Genes (6): ALDH1L2 BANF1 BRD4 CDK5RAP3 FARSB TMEM214

Column: mmc3.xlsx-RPE_subcellular_localisation-Unnamed_1468
Genes (6): HACL2 HSPB8 IGF2BP3 PFN2 SART1 ZCCHC8

Column: mmc3.xlsx-RPE_subcellular_localisation-Unnamed_1469
Genes (6): DCPS FASTKD4 ME3 PPM1B PSMC5 TARDBP

Column: mmc3.xlsx-RPE_subcellular_localisation-Unnamed_1470
Genes (6): GPD1L NUP93 SIAE SRSF1 TFG ZNF185

Column: mmc3.xlsx-RPE_subcellular_localisation-Unnamed_1471
Genes (7): CAND1 CAT CCAR2 FKBP4 GJA1 SPCS2 UGGT1

Column: mmc3.xlsx-RPE_subcellular_localisation-Unnamed_1472
Genes (7): DAG1 DDX23 FUCA2 GSTM2 PLOD2 SNRNP40 TMOD1

Column: mmc3.xlsx-RPE_subcellular_localisation-Unnamed_1473
Genes (7): CLTA DAB2IP FNBP4 HTATSF1 NUBP1 RALA RPL4

Column: mmc3.xlsx-RPE_subcellular_localisation-Unnamed_1474
Genes (7): ACADS FAM8A1 HNRNPU NDUFS3 PLXNB3 QPCTL RBM14

Column: mmc3.xlsx-RPE_subcellular_localisation-Unnamed_1475
Genes (7): CAPG CTBP2 PPP5C RANBP2 SSPN SUDS3 SULF1

Column: mmc3.xlsx-RPE_subcellular_localisation-Unnamed_1476
Genes (7): B4GALT7 CSPG4 GTF3C3 NUP153 SDCBP SEC61A1 TRAPPC8

Column: mmc3.xlsx-RPE_subcellular_localisation-Unnamed_1477
Genes (7): ACAD9 ATP1A3 DCN GPC1 LPCAT1 SNRPA SQOR

Column: mmc3.xlsx-RPE_subcellular_localisation-Unnamed_1478
Genes (7): DDAH1 PAFAH1B3 RAB38 THBS1 USP39 VAMP3 YWHAE

Column: mmc3.xlsx-RPE_subcellular_localisation-Unnamed_1479
Genes (7): AP1S2 CUL3 HNRNPD NDUFAF1 PTGIS RCN1 THY1

Column: mmc3.xlsx-RPE_subcellular_localisation-Unnamed_1480
Genes (7): ADAM10 CSTA LSM14A PEPD PRKDC RFC2 UCHL1

Column: mmc3.xlsx-RPE_subcellular_localisation-Unnamed_1481
Genes (7): KHDRBS1 OLA1 PKP2 RBBP5 RPL18 RTCA SNRPC

Column: mmc3.xlsx-RPE_subcellular_localisation-Unnamed_1482
Genes (7): AARS2 AGA LIN7A PDLIM3 PDS5B PREB SLC2A3

Column: mmc3.xlsx-RPE_subcellular_localisation-Unnamed_1483
Genes (7): CXADR LRPPRC NUP37 PSMD3 PYGM SSR1 TSFM

Column: mmc3.xlsx-RPE_subcellular_localisation-Unnamed_1484
Genes (7): AGPAT4 APP ARL3 ATP6V0A1 DNM1L KRT14 RAP2A

Column: mmc3.xlsx-RPE_subcellular_localisation-Unnamed_1485
Genes (7): CAD MBOAT7 NDUFB4 PAK2 PPIG PPP4R3A RAB6B

Column: mmc3.xlsx-RPE_subcellular_localisation-Unnamed_1486
Genes (7): ARFGAP1 CA2 ERH RAB10 THOC2 TMEM38A WBP11

Column: mmc3.xlsx-RPE_subcellular_localisation-Unnamed_1487
Genes (7): ADD1 ALDH5A1 C3 HNRNPC LYZ MAN2B2 PLOD1

Column: mmc3.xlsx-RPE_subcellular_localisation-Unnamed_1488
Genes (7): LIPG LONP2 OXCT1 SRP54 TMEM175 TOLLIP VASP

Column: mmc3.xlsx-RPE_subcellular_localisation-Unnamed_1489
Genes (7): AKR1B1 CRAT ISCA2 ITGB4 LMNB1 NUP54 SYMPK

Column: mmc3.xlsx-RPE_subcellular_localisation-Unnamed_1490
Genes (7): CLU DSTN ITGA7 NUP133 SCARB2 UQCRC1 VBP1

Column: mmc3.xlsx-RPE_subcellular_localisation-Unnamed_1491
Genes (7): ANXA3 GLG1 GMPR2 GNAQ PRPF3 PSMA6 SNRPB2

Column: mmc3.xlsx-RPE_subcellular_localisation-Unnamed_1492
Genes (7): ADK DLD EXOSC4 MAN2A1 NCLN RBM15B SDHA

Column: mmc3.xlsx-RPE_subcellular_localisation-Unnamed_1493
Genes (7): CCT8 COX4I1 CSTF3 GRPEL1 RALY UNC13D VPS13C

Column: mmc3.xlsx-RPE_subcellular_localisation-Unnamed_1494
Genes (7): IPO5 MGLL NUP88 NUP98 PSMD5 UROD ZDHHC5

Column: mmc3.xlsx-RPE_subcellular_localisation-Unnamed_1495
Genes (7): HNRNPA0 NANS PDPR PRPF8 THOC1 UBA2 ZFR

Column: mmc3.xlsx-RPE_subcellular_localisation-Unnamed_1496
Genes (7): ABCB6 ANP32E APPL1 KRT9 UBE2N USP14 VCL

Column: mmc3.xlsx-RPE_subcellular_localisation-Unnamed_1497
Genes (7): ACSS1 ARL2 KPNB1 SEC22B TMED1 VAC14 VDAC1

Column: mmc3.xlsx-RPE_subcellular_localisation-Unnamed_1498
Genes (7): ELMO2 MCCC1 MYEF2 NDUFB7 PDGFRB RPL26 RRAS

Column: mmc3.xlsx-RPE_subcellular_localisation-Unnamed_1499
Genes (7): AMFR CPT1A HACD3 RPL27 SBDS SNRNP200 TECR

Column: mmc3.xlsx-RPE_subcellular_localisation-Unnamed_1500
Genes (7): CYC1 FAF2 IDUA PDXK PRKCSH SNAP29 TCIRG1

Column: mmc3.xlsx-RPE_subcellular_localisation-Unnamed_1501
Genes (7): CSTB FKBP10 LSM4 MIF PIN1 RBM25 SRI

Column: mmc3.xlsx-RPE_subcellular_localisation-Unnamed_1502
Genes (7): CPNE1 DTNA HNRNPH3 SF3A1 SYNGR3 TMED2 VMA12

Column: mmc3.xlsx-RPE_subcellular_localisation-Unnamed_1503
Genes (7): CCAR1 DBN1 ELOB SNRPD3 SSR4 SUPT5H TUBA4A

Column: mmc3.xlsx-RPE_subcellular_localisation-Unnamed_1504
Genes (7): AP2M1 COTL1 GLS HSPB1 MAPK1 MYH14 PIK3C2A

Column: mmc3.xlsx-RPE_subcellular_localisation-Unnamed_1505
Genes (7): BAX EMG1 FUBP3 MLYCD PMPCB PRPF6 SLC25A1

Column: mmc3.xlsx-RPE_subcellular_localisation-Unnamed_1506
Genes (7): NUP62 PDXP PIAS1 RAB2A SF3B2 TIMP3 WDR24

Column: mmc3.xlsx-RPE_subcellular_localisation-Unnamed_1507
Genes (7): NDUFA9 PRDX1 RTCB SHMT1 SNAP23 SNRNP70 ZFPL1

Column: mmc3.xlsx-RPE_subcellular_localisation-Unnamed_1508
Genes (7): AGL CPSF6 DAD1 H3-7 MAP2K2 MYH9 SUPT6H

Column: mmc3.xlsx-RPE_subcellular_localisation-Unnamed_1509
Genes (7): CSE1L NAGK NCSTN PRMT5 ST13 TMPO ZC3H14

Column: mmc3.xlsx-RPE_subcellular_localisation-Unnamed_1510
Genes (7): BASP1 HAAO LMAN1 MAPK3 MTHFD1L PHF5A SMARCC2

Column: mmc3.xlsx-RPE_subcellular_localisation-Unnamed_1511
Genes (7): ABCA7 CAPN2 MYG1 POLR2E RPS16 SUPT16H UGDH

Column: mmc3.xlsx-RPE_subcellular_localisation-Unnamed_1512
Genes (7): CNN2 CYP1B1 FKBP3 GNPDA2 RCN2 RHOF SNX4

Column: mmc3.xlsx-RPE_subcellular_localisation-Unnamed_1513
Genes (7): CAPZA1 DIPK2A KRT5 L2HGDH P3H3 POGLUT1 PYGL

Column: mmc3.xlsx-RPE_subcellular_localisation-Unnamed_1514
Genes (7): ATP6V1D CCT3 KRT1 PKM PPP1R9B SLC27A2 SYP

Column: mmc3.xlsx-RPE_subcellular_localisation-Unnamed_1515
Genes (7): AHSA1 ARID1A CNN1 DDX18 GNAZ SRP14 STT3B

Column: mmc3.xlsx-RPE_subcellular_localisation-Unnamed_1516
Genes (7): ABI2 CLTC EIF5 IGF1R TALDO1 TYR XPO7

Column: mmc3.xlsx-RPE_subcellular_localisation-Unnamed_1517
Genes (6): BRD4 BST2 MFGE8 MTHFD1 PITPNB SLMAP

Column: mmc3.xlsx-RPE_subcellular_localisation-Unnamed_1518
Genes (7): APEX1 COLGALT1 DCPS IQGAP1 LZTFL1 PXMP2 SH3GLB1

Column: mmc3.xlsx-RPE_subcellular_localisation-Unnamed_1519
Genes (7): ACTN4 BDH2 HYOU1 LLGL1 PABPN1 SNRNP40 UQCRC2

Column: mmc3.xlsx-RPE_subcellular_localisation-Unnamed_1520
Genes (7): APEH FNBP4 IMPDH2 NDUFA10 NDUFB10 POLR2A PSME2

Column: mmc3.xlsx-RPE_subcellular_localisation-Unnamed_1521
Genes (7): GALNT1 LAMA5 MAD2L1 NDUFS3 PDLIM5 PYGB SLC25A22

Column: mmc3.xlsx-RPE_subcellular_localisation-Unnamed_1522
Genes (7): ANXA5 CAPG CSTF1 NDUFV1 NPC1 SRRT UBE2M

Column: mmc3.xlsx-RPE_subcellular_localisation-Unnamed_1523
Genes (7): ABCE1 EIF4A3 GLYR1 GTF3C3 SNX12 TPD52L2 TRIM28

Column: mmc3.xlsx-RPE_subcellular_localisation-Unnamed_1524
Genes (7): CBX8 CTSZ GPC1 GRWD1 ITM2C NDUFS4 PTGES3

Column: mmc3.xlsx-RPE_subcellular_localisation-Unnamed_1525
Genes (7): AHCY AP2B1 MAP1B PDIA5 RBM39 TUBB4A TXNL4A

Column: mmc3.xlsx-RPE_subcellular_localisation-Unnamed_1526
Genes (7): ABCB7 HNRNPDL NPM1 PFKL SMC1A TXNL1 YWHAE

Column: mmc3.xlsx-RPE_subcellular_localisation-Unnamed_1527
Genes (7): BCKDHA CUL3 FABP5 IDH3G PDLIM4 SERPINB6 SMARCE1

Column: mmc3.xlsx-RPE_subcellular_localisation-Unnamed_1528
Genes (7): COL1A2 CPSF1 CSTA FUS PRPF31 SAE1 STS

Column: mmc3.xlsx-RPE_subcellular_localisation-Unnamed_1529
Genes (7): ABCB8 PGRMC1 RBBP5 SNRPA1 TIMM44 WASHC4 ZYX

Column: mmc3.xlsx-RPE_subcellular_localisation-Unnamed_1530
Genes (6): AGA LGALS3 MYO1D PSMB6 STAG2 TMEM65

Column: mmc3.xlsx-RPE_subcellular_localisation-Unnamed_1531
Genes (6): ABCD1 ALDH1A1 NUP210 PPP2R1A PRDM16 PSMD3

Column: mmc3.xlsx-RPE_subcellular_localisation-Unnamed_1532
Genes (6): ATP6V0A1 COL12A1 NUTF2 RPA1 SH3BGRL3 WDFY2

Column: mmc3.xlsx-RPE_subcellular_localisation-Unnamed_1533
Genes (6): CAD CFL2 HNRNPM PLA2G15 SERPINF1 SF3B4

Column: mmc3.xlsx-RPE_subcellular_localisation-Unnamed_1534
Genes (6): HSDL1 RAB10 RIDA S100A11 SEC61A2 WDR33

Column: mmc3.xlsx-RPE_subcellular_localisation-Unnamed_1535
Genes (6): ADD1 C1orf35 CTSH FBN1 HPRT1 VPS4A

Column: mmc3.xlsx-RPE_subcellular_localisation-Unnamed_1536
Genes (6): JAM3 NASP PPP2CB RHOB SRSF7 TMEM175

Column: mmc3.xlsx-RPE_subcellular_localisation-Unnamed_1537
Genes (6): ATP6V1C2 IKBIP NUP54 PAF1 PI4KA PTPMT1

Column: mmc3.xlsx-RPE_subcellular_localisation-Unnamed_1538
Genes (5): HNRNPL KRAS NDUFB8 PPP1CA VPS54

Column: mmc3.xlsx-RPE_subcellular_localisation-Unnamed_1539
Genes (6): CKB GSTM3 SCARB2 SF3A2 SRRM1 UBXN4

Column: mmc3.xlsx-RPE_subcellular_localisation-Unnamed_1540
Genes (6): ANXA3 CCT2 KDM3B LNPK PHC2 SGTA

Column: mmc3.xlsx-RPE_subcellular_localisation-Unnamed_1541
Genes (6): DSC1 IDH3A RAB5A SDHA SMCHD1 TBCB

Column: mmc3.xlsx-RPE_subcellular_localisation-Unnamed_1542
Genes (6): ATP6V1A CUL1 GRPEL1 MSI1 PLIN3 PPIB

Column: mmc3.xlsx-RPE_subcellular_localisation-Unnamed_1543
Genes (6): CDC37 CISD2 LMNB2 MGLL NAT10 NUDT21

Column: mmc3.xlsx-RPE_subcellular_localisation-Unnamed_1544
Genes (6): CCNA2 CRK GSK3A PPM1A PRPH ZFR

Column: mmc3.xlsx-RPE_subcellular_localisation-Unnamed_1545
Genes (6): ABCB6 GCN1 NAMPT NDUFS6 NDUFV2 RDH5

Column: mmc3.xlsx-RPE_subcellular_localisation-Unnamed_1546
Genes (6): BGN DYNC1LI2 IQGAP2 TUBA1A VDAC1 WASL

Column: mmc3.xlsx-RPE_subcellular_localisation-Unnamed_1547
Genes (6): LAMC1 PCYOX1L PLOD3 PRKAR2A SETD3 UBXN6

Column: mmc3.xlsx-RPE_subcellular_localisation-Unnamed_1548
Genes (6): AP2A2 CYP27A1 GGCT MCCC1 NDUFA7 YKT6

Column: mmc3.xlsx-RPE_subcellular_localisation-Unnamed_1549
Genes (6): CAB39 CPT1A EGFR PRDX2 SRPRA SUPT4H1

Column: mmc3.xlsx-RPE_subcellular_localisation-Unnamed_1550
Genes (6): COX5B KRT16 NONO PAWR TAX1BP3 TCIRG1

Column: mmc3.xlsx-RPE_subcellular_localisation-Unnamed_1551
Genes (6): ATP6V1B2 ECI1 FOXK1 MRPS9 PNPO SRI

Column: mmc3.xlsx-RPE_subcellular_localisation-Unnamed_1552
Genes (6): ALDH1L2 DDB1 ERLIN2 HNRNPH3 PFN1 RBM10

Column: mmc3.xlsx-RPE_subcellular_localisation-Unnamed_1553
Genes (6): CCAR1 CCDC47 IGF2BP3 KRT7 MYRIP NDUFB9

Column: mmc3.xlsx-RPE_subcellular_localisation-Unnamed_1554
Genes (6): DDX5 FASTKD4 H1-10 PIK3C2A PLIN2 TRAPPC1

Column: mmc3.xlsx-RPE_subcellular_localisation-Unnamed_1555
Genes (6): DUSP3 GLUD1 H1-5 HSPA4 PRPF6 SRSF1

Column: mmc3.xlsx-RPE_subcellular_localisation-Unnamed_1556
Genes (6): ALDOC HSD17B12 NDUFA12 TIMP3 TMED10 UGGT1

Column: mmc3.xlsx-RPE_subcellular_localisation-Unnamed_1557
Genes (6): ABR MANBA NDUFA9 NDUFB1 SSRP1 TMOD1

Column: mmc3.xlsx-RPE_subcellular_localisation-Unnamed_1558
Genes (6): AASDHPPT CPSF6 DAB2IP HINT1 TMED9 WFS1

Column: mmc3.xlsx-RPE_subcellular_localisation-Unnamed_1559
Genes (6): CTSC FAM8A1 MTA2 RAC3 SYNGR1 TMPO

Column: mmc3.xlsx-RPE_subcellular_localisation-Unnamed_1560
Genes (6): EI24 MTA1 PRPF19 SMARCC2 SULF1 THOP1

Column: mmc3.xlsx-RPE_subcellular_localisation-Unnamed_1561
Genes (6): FASN MYG1 PDCD4 PDHX SDCBP SHMT2

Column: mmc3.xlsx-RPE_subcellular_localisation-Unnamed_1562
Genes (6): ALG12 CCT5 RHOF SQOR SRP9 YBX3

Column: mmc3.xlsx-RPE_subcellular_localisation-Unnamed_1563
Genes (6): DLAT HSP90AA1 L2HGDH SART3 STX8 THBS1

Column: mmc3.xlsx-RPE_subcellular_localisation-Unnamed_1564
Genes (6): ANK3 GNB2 LTA4H NDUFAF1 SF3B1 SLC27A2

Column: mmc3.xlsx-RPE_subcellular_localisation-Unnamed_1565
Genes (6): ADAM10 CBX3 DSC2 NUP107 PRKCB SRP14

Column: mmc3.xlsx-RPE_subcellular_localisation-Unnamed_1566
Genes (6): DHX15 IGF1R KRR1 NDUFC2 PCBP1 RTCA

Column: mmc3.xlsx-RPE_subcellular_localisation-Unnamed_1567
Genes (6): ACAD8 GAPDH HIP1 PREB RLBP1 YWHAG

Column: mmc3.xlsx-RPE_subcellular_localisation-Unnamed_1568
Genes (6): FIP1L1 LRPPRC MFGE8 TBCA USP5 VPS26B

Column: mmc3.xlsx-RPE_subcellular_localisation-Unnamed_1569
Genes (6): ARL3 CMAS IQGAP1 NME1 QDPR UQCRFS1

Column: mmc3.xlsx-RPE_subcellular_localisation-Unnamed_1570
Genes (6): PPIG RAB33B RAB35 SARNP SLC25A4 UQCRC2

Column: mmc3.xlsx-RPE_subcellular_localisation-Unnamed_1571
Genes (6): HSPB8 NDUFB10 PDHB SEC62 SRSF9 WBP11

Column: mmc3.xlsx-RPE_subcellular_localisation-Unnamed_1572
Genes (6): CDC50A GALNT1 LYZ PPM1B RTN4 TBL2

Column: mmc3.xlsx-RPE_subcellular_localisation-Unnamed_1573
Genes (6): LIPG MTREX NIPBL NPC1 PSMF1 RPTOR

Column: mmc3.xlsx-RPE_subcellular_localisation-Unnamed_1574
Genes (6): ARHGDIA GJA1 HARS2 LMNB1 MTDH RPL13

Column: mmc3.xlsx-RPE_subcellular_localisation-Unnamed_1575
Genes (6): EIF4A3 GLUL LNPEP NUP133 PLOD2 UBA1

Column: mmc3.xlsx-RPE_subcellular_localisation-Unnamed_1576
Genes (6): CBX8 EEF2 EPB41L2 HNRNPU NUP155 PSMA6

Column: mmc3.xlsx-RPE_subcellular_localisation-Unnamed_1577
Genes (6): MAN2A1 MMP14 RANBP2 RBP1 TXNL4A UGP2

Column: mmc3.xlsx-RPE_subcellular_localisation-Unnamed_1578
Genes (6): MAPRE3 PFKL PODN TRAPPC8 TUBB VPS13C

Column: mmc3.xlsx-RPE_subcellular_localisation-Unnamed_1579
Genes (6): ATAD1 BCKDHA IPO5 KRT17 LPCAT1 SF3B6

Column: mmc3.xlsx-RPE_subcellular_localisation-Unnamed_1580
Genes (6): CAV1 DDAH1 GPD2 REEP6 SAE1 THOC1

Column: mmc3.xlsx-RPE_subcellular_localisation-Unnamed_1581
Genes (6): CAMK2D GMPPB MOGS THY1 TIMM44 USP14

Column: mmc3.xlsx-RPE_subcellular_localisation-Unnamed_1582
Genes (5): ACSL4 NDUFS7 PSMB6 SLC7A5 UCHL1

Column: mmc3.xlsx-RPE_subcellular_localisation-Unnamed_1583
Genes (6): CLTB OLA1 PALS1 PPP1R7 PRDM16 RAP1GDS1

Column: mmc3.xlsx-RPE_subcellular_localisation-Unnamed_1584
Genes (6): ACO1 CXADR GANAB SH3BGRL3 SPR VAC14

Column: mmc3.xlsx-RPE_subcellular_localisation-Unnamed_1585
Genes (5): APP DPYSL2 MAOA PDGFRB SF3B4

Column: mmc3.xlsx-RPE_subcellular_localisation-Unnamed_1586
Genes (6): GYG1 HACD3 HCFC1 MAN2B2 S100A11 WDR77

Column: mmc3.xlsx-RPE_subcellular_localisation-Unnamed_1587
Genes (6): ASH2L BANF1 C1orf35 FAF2 LONP2 MFN2

Column: mmc3.xlsx-RPE_subcellular_localisation-Unnamed_1588
Genes (6): AKR1B1 AKR7A2 PTPN11 RBM25 RHOB SART1

Column: mmc3.xlsx-RPE_subcellular_localisation-Unnamed_1589
Genes (6): ATIC ATP6V1C2 NUP205 PSMC5 TRAM1 TUBB4B

Column: mmc3.xlsx-RPE_subcellular_localisation-Unnamed_1590
Genes (6): CCAR2 HNRNPA1 TMED2 TTR VBP1 VPS54

Column: mmc3.xlsx-RPE_subcellular_localisation-Unnamed_1591
Genes (6): ELOB GNAQ KRT2 PALM STBD1 UBXN4

Column: mmc3.xlsx-RPE_subcellular_localisation-Unnamed_1592
Genes (6): ADK COTL1 LNPK NDUFB3 RPL4 SUMF2

Column: mmc3.xlsx-RPE_subcellular_localisation-Unnamed_1593
Genes (6): CCT8 GDA MLYCD PRDX6 RAB5A RBM14

Column: mmc3.xlsx-RPE_subcellular_localisation-Unnamed_1594
Genes (6): ATP6V1A CTBP2 IRF2BPL NUP43 RAB2A SCAF4

Column: mmc3.xlsx-RPE_subcellular_localisation-Unnamed_1595
Genes (6): CISD2 CSPG4 PRDX1 SNRPD2 TMEM214 ZDHHC5

Column: mmc3.xlsx-RPE_subcellular_localisation-Unnamed_1596
Genes (6): ACAD9 CCNA2 MAP2K2 PDPR PFN2 PYCR2

Column: mmc3.xlsx-RPE_subcellular_localisation-Unnamed_1597
Genes (7): APPL1 CSE1L FKBP4 HNRNPD NDUFS6 PPM1G SORBS3

Column: mmc3.xlsx-RPE_subcellular_localisation-Unnamed_1598
Genes (7): FUCA2 IQGAP2 KPNB1 MAPK3 PFAS PLD1 TARDBP

Column: mmc3.xlsx-RPE_subcellular_localisation-Unnamed_1599
Genes (7): ABCA7 AMFR FERMT2 KHDRBS1 PCYOX1L RALA RDH10

Column: mmc3.xlsx-RPE_subcellular_localisation-Unnamed_1600
Genes (7): CNN2 CTBP1 EGFR ITGA3 PDS5B TFG YIF1B

Column: mmc3.xlsx-RPE_subcellular_localisation-Unnamed_1601
Genes (7): CAPZA1 CAT CCT6A CD46 MCCC2 PIP SYPL1

Column: mmc3.xlsx-RPE_subcellular_localisation-Unnamed_1602
Genes (7): GSTM2 NONO PDXK PPA2 QPCTL SYP TSFM

Column: mmc3.xlsx-RPE_subcellular_localisation-Unnamed_1603
Genes (7): AGPAT4 ATP6V1B2 CLTA CSTB DDX18 PPP5C PRELP

Column: mmc3.xlsx-RPE_subcellular_localisation-Unnamed_1604
Genes (7): ACADS B4GALT7 ERLIN2 PAK2 PSPC1 TYR VMA12

Column: mmc3.xlsx-RPE_subcellular_localisation-Unnamed_1605
Genes (7): ABCA2 AP2M1 ARFGAP1 BRD4 DCN NDUFB9 SSPN

Column: mmc3.xlsx-RPE_subcellular_localisation-Unnamed_1606
Genes (7): ALDH5A1 BAX CTNNB1 HACL2 PLIN2 SEC61A1 VAMP3

Column: mmc3.xlsx-RPE_subcellular_localisation-Unnamed_1607
Genes (7): DCPS GLUD1 H1-0 RAVER1 RCN1 SNRPA TOLLIP

Column: mmc3.xlsx-RPE_subcellular_localisation-Unnamed_1608
Genes (7): ARID1B CRAT HSD17B12 RAB38 RFC2 SIAE WDR24

Column: mmc3.xlsx-RPE_subcellular_localisation-Unnamed_1609
Genes (7): CLU PKP2 PTGIS PTMA SPCS2 SSRP1 ZFPL1
